Paper: PMC4551476
Source: Rummagene, which extracts columns of genes from supplementary tables. Genes are given as human symbols even where the study used another organism, and not in the table's order.

Column: pgen.1005416.s001.docx-0-Causative_Gene
Caption: genes are connected into a single network based on STRING analysis (Fig 2 and **S1 Table**)  Diseases associated with excessive aggression and their causative genes shown in the network in Fig 2.(DOCX)  Click here for additional data file
Genes (32): MED12, SYN1, STAMBP, MYCN, UBE2A, NDP, PARK7, SPAST, MAOA, PAK3, HERC2, HDAC4, HCFC1, NSD1, CNTNAP2, SMARCA2, HTT, NRXN1, HPRT1, ANK3, MAPT, CASK, PLA2G6, CUL4B, TARDBP, ATP13A2, VPS13A, TCF4, ATN1, EHMT1, CHMP2B, CTNNB1
